Paper: PMC10149001 (part 2 of 2)
Source: Rummagene, which extracts columns of genes from supplementary tables. Genes are given as human symbols even where the study used another organism, and not in the table's order.

Column: 13148_2023_1471_MOESM1_ESM.xlsx-S7_5k_ICC_04-06_Surv_Expr_KIRC-Unnamed_6
Genes (281): A1BG AACS ABCA1 ABCC2 ABHD6 ABHD8 ACAT1 ACSM5 ACTR3C ADGRB1 ADGRD1 ADI1 AGRN AGXT2 AHRR ALCAM ALDH7A1 ANKRD45 ANKS4B AP1S1 AP2A2 AP3B1 AQP1 ARHGEF10 ARHGEF16 ARHGEF28 ARRDC4 ASB18 ASH1L ASPSCR1 ATF7IP ATP13A4 BATF BET1 C4orf50 CA3 CAMTA1 CARD11 CBS CCDC102A CCDC181 CCDC3 CCND1 CD72 CD81 CDK14 CENATAC CGN CIAPIN1 CLEC16A CLMB CLMN CLPTM1L CLRN3 CNR2 COL18A1 COL23A1 CPAP CRYBB3 CSNK1G2 CWC22 CYP1A1 CYP2C19 DAB2IP DARS1 DCUN1D3 DEAF1 DIP2C DLGAP2 DNAH10 DPF3 E2F3 E2F8 EFCAB9 EMP2 EPHB6 ERN1 ESPN EVX1 F2R FAM163B FAM178B FAM53B FAM81A FARS2 FHL2 FMO2 FPR3 FSTL4 FTO G6PC1 GALNT9 GARIN5A GATD1 GFPT2 GGT1 GIMAP2 GLI3 GLIS1 GRIP2 GRK5 HDAC4 HDC HHIP HHLA2 HIP1 HOXA5 HOXC9 HOXD3 HS6ST1 HSD17B12 HTRA1 IGF1R IGF2BP3 IL1B INPP5A IRX1 IRX4 JAKMIP3 KCNN1 KCTD2 KHSRP KIAA1217 KIAA1614 KIF26A KRABD3 KRT6A KRT79 KSR1 LETM1 LFNG LGALS4 LHFPL2 LIPC LNPK LOC728392 LRCH3 LRMDA LRRC31 LRRC47 LRRN4 MACROD1 MALL MAML2 MANBA MAP2K2 MB21D2 MLXIP MOB3A MS4A4A MTHFD1L MTURN NECAB1 NHEJ1 NKX6-2 NOL3 NOTCH3 NPY NR2F1 NXN NXPH1 ONECUT1 OR9Q1 PADI1 PADI2 PDLIM1 PDZD2 PDZK1 PER2 PEX14 PFKP PGM1 PHKG1 PHOX2A PIK3CD PKDCC PLA2G12B PLCD4 PLEKHA7 PLEKHM3 PLXNA4 POGLUT3 POR POU4F2 PPL PRAG1 PRDM2 PRDM8 PRKCQ PSPH PTGDR2 PYROXD2 RAB40C RASA3 RASGEF1B RBP5 RCBTB2 RFC1 RGL1 RIMBP2 RIMS2 RND1 RORA RPS6KA2 RPS6KA5 RTN4IP1 RUBCN RUNX1 S100A16 SCHIP1 SCN8A SDCCAG8 SEC16B SEC22B SEMA5A SF3A2 SH3RF1 SHH SIAH2 SIGLEC9 SIK3 SKI SLC12A7 SLC13A1 SLC17A2 SLC25A42 SLC5A4 SLX9 SORBS3 SP140L SPATA24 SPEG SPEN SPTBN1 STK32B STOX2 STX8 SYT6 SYTL3 TANGO6 TBX15 TBXT TENM2 THBS1 TINAG TINAGL1 TLN2 TLR1 TMEM101 TMEM120B TMEM127 TMEM184B TMEM63A TNFSF10 TNXB TOLLIP TOP1MT TPRG1L TRIM58 TRPM8 TSKU TSPAN5 TSPAN8 TTYH3 UBD UBR4 UBXN2B UCN3 VPS35L VWC2 WDR91 WNK4 WWC2 XIRP1 YBEY ZBTB34 ZC3H3 ZFP42 ZNF184 ZNF689 ZNF710

Column: 13148_2023_1471_MOESM1_ESM.xlsx-S7_5k_ICC_04-06_Surv_Expr_KIRC-Unnamed_15
Genes (489): A1BG AACS ABCA1 ABCC2 ABHD6 ABHD8 ABLIM1 ACAT1 ACLY ACOT7 ACSM5 ACTR3C ADA2 ADAMTS2 ADGRB1 ADGRD1 ADH6 ADI1 AFF1 AFF3 AGRN AGXT2 AHRR AJAP1 ALCAM ALDH3A2 ALDH7A1 AMPD3 ANK2 ANKRD45 ANKS1B ANKS4B AP1S1 AP2A2 AP3B1 AQP1 ARFGAP3 ARHGEF10 ARHGEF16 ARHGEF28 ARRDC4 ARSB ASAP2 ASB18 ASH1L ASPSCR1 ATF7IP ATG7 ATP11A ATP13A4 AUTS2 BAIAP2 BATF BCL11A BEND4 BEND7 BET1 C4orf50 CA3 CADM1 CALD1 CALN1 CAMTA1 CARD11 CASZ1 CBS CCDC102A CCDC181 CCDC3 CCND1 CD72 CD81 CDC25B CDK14 CDK18 CELF2 CENATAC CGN CHLSN CIAPIN1 CLDN10 CLEC16A CLMB CLMN CLPTM1L CLRN3 CMSS1 CNR2 CNTFR COL18A1 COL23A1 CPA5 CPAP CREB5 CRTC1 CRYBB3 CSNK1D CSNK1G2 CTIF CUX1 CWC22 CYP1A1 CYP2C19 DAB2IP DARS1 DAXX DCUN1D3 DEAF1 DIP2C DLGAP2 DNAH10 DOCK1 DPF3 DYNLL1 E2F3 E2F8 EEF1E1 EFCAB9 EFEMP1 EMP2 ENTPD1 EPB41L2 EPHB6 EPN1 ERN1 ESPN EVX1 EXT2 F2R FAM107B FAM163B FAM178B FAM193B FAM53B FAM81A FARS2 FCAR FCHO1 FHL2 FMO2 FOLR1 FOXN3 FOXP2 FPR3 FSTL4 FTCD FTO FUT3 FUT6 FYB1 FZD1 G6PC1 GALNT9 GARIN5A GATD1 GFI1 GFPT2 GFRA4 GGA1 GGT1 GIMAP2 GLI3 GLIS1 GLYAT GPNMB GRB10 GREB1 GRIP2 GRK5 GRM1 GRM5 GSE1 GSTCD GTF2F2 HAVCR1 HDAC4 HDC HHIP HHLA2 HIP1 HIPK2 HMBS HNF4A HOXA3 HOXA5 HOXC4 HOXC9 HOXD3 HPCAL1 HS6ST1 HSD17B12 HTRA1 HYAL1 IGF1R IGF2BP1 IGF2BP3 IGFALS IGFLR1 IL1B INPP5A IRAG1 IRX1 IRX4 ITGB2 JAKMIP3 KCNMB1 KCNN1 KCNQ1 KCTD1 KCTD2 KCTD7 KHSRP KIAA1217 KIAA1549 KIAA1614 KIF26A KRABD3 KRT6A KRT79 KSR1 LAMA4 LARP1 LETM1 LFNG LGALS4 LHFPL2 LHPP LIPC LNPEP LNPK LOC728392 LPP LRCH3 LRMDA LRRC31 LRRC47 LRRC61 LRRC8D LRRN4 MACROD1 MALL MAML2 MANBA MAP2K2 MAP4K1 MAST4 MB21D2 MCC MED12L MEIS2 MGLL MLLT10 MLXIP MNX1 MOB3A MPST MS4A4A MSI2 MTHFD1L MTURN MYO18A NCOR2 NECAB1 NEDD4L NF1 NFAT5 NHEJ1 NKX6-2 NOD2 NOL3 NOTCH3 NPY NR1H4 NR2F1 NRG2 NRXN2 NXN NXPH1 ONECUT1 OPTN OR9Q1 PADI1 PADI2 PCCA PCSK6 PDE1A PDE7A PDF PDLIM1 PDZD2 PDZK1 PER2 PEX14 PFKFB2 PFKFB3 PFKP PGM1 PHKG1 PHOX2A PIK3CD PKDCC PLA2G12B PLAAT5 PLAU PLCD4 PLEKHA7 PLEKHM3 PLEKHN1 PLPP3 PLS1 PLXNA4 POGLUT3 POR POU4F2 PPL PPP1R18 PPT2 PRAG1 PRDM16 PRDM2 PRDM8 PRKAG2 PRKAR1B PRKCQ PRKCZ PSMG3 PSORS1C1 PSPH PTGDR2 PTPRN2 PYROXD2 RAB11FIP3 RAB40C RAC1 RASA3 RASGEF1B RASGRP2 RBM24 RBMS1 RBP5 RCBTB2 RCN3 RERE RFC1 RGL1 RIMBP2 RIMS2 RND1 RNF216 ROR1 RORA RPS6KA2 RPS6KA5 RPTOR RSPH14 RTN4IP1 RUBCN RUNX1 RUNX3 S100A16 SALL1 SCG5 SCHIP1 SCN8A SCT SDCCAG8 SEC16B SEC22B SEMA5A SF3A2 SGK1 SH3BP2 SH3RF1 SHC1 SHH SHTN1 SIAH2 SIGLEC9 SIK3 SIM2 SKI SLC12A7 SLC13A1 SLC17A2 SLC25A42 SLC26A5 SLC27A2 SLC28A1 SLC2A2 SLC35C1 SLC38A10 SLC38A4 SLC39A4 SLC5A10 SLC5A4 SLC67A1 SLC7A6 SLX9 SORBS1 SORBS3 SOX5 SOX6 SP140L SPATA24 SPATS2L SPEG SPEN SPI1 SPTBN1 STAP2 STARD13 STK32B STOX2 STX8 SYNE1 SYNE2 SYT6 SYTL3 TAC1 TAF1D TANGO6 TBX15 TBX20 TBXT TCP11L1 TENM2 TFEC THBS1 TINAG TINAGL1 TLN2 TLR1 TMEM101 TMEM120B TMEM127 TMEM184B TMEM63A TNFRSF19 TNFSF10 TNFSF4 TNK2 TNXB TOLLIP TOP1MT TOX3 TPM1 TPRG1L TRAPPC9 TRIM10 TRIM58 TRPM8 TSKU TSPAN5 TSPAN8 TTYH3 UBD UBE2H UBE4B UBR4 UBXN2B UCN3 UGT1A10 UGT1A6 USH1C USP44 VARS2 VCAM1 VPS35L VRK2 VWC2 WBP1L WDR91 WHRN WNK4 WWC2 XIRP1 XPR1 YBEY ZBTB34 ZC3H3 ZFAT ZFP42 ZNF184 ZNF274 ZNF3 ZNF577 ZNF611 ZNF689 ZNF710

Column: 13148_2023_1471_MOESM1_ESM.xlsx-S8_435_GeneHancer-Unnamed_29
Genes (274): ABCA8 ABCC3 ABHD12 ABLIM3 ACADL ACTN1 ACVR1 ADCY3 ADCY9 ADCYAP1R1 AGMAT AK4 AKAP1 AMH ANXA3 APIP ARL4C ARMS2 ATP11A BHMT2 BOD1 BPGM BTBD16 C12orf75 C21orf140 C5orf47 CA2 CACNA2D4 CASTOR1 CCL15 CCNT1 CD38 CDH2 CDK7 CDKN1A CELA1 CELF2 CEMIP CEP57 CERS5 CFAP90 CHCHD10 CHCHD2 CHEK2 CIT CLDN16 CLINT1 CMIP CNTNAP2 COL8A1 CPNE1 CREB3L2 CREM CRIM1 CRYM CTSW CYP1B1 DCUN1D4 DDHD2 DDX47 DECR2 DKK3 DNAJC21 DSE EGFR EHBP1 EIF2B1 EIF3G EIF4A3 EIF4G3 ELAVL1 EMC2 EMP2 EPAS1 EPB41L3 ERGIC1 ERH EVL EXOSC7 EXT2 FABP1 FAHD1 FAM184A FAM185A FBXL12 FFAR2 FGD4 FGGY FILIP1L FMO2 FN3KRP FNDC3B FOSL2 FOXE1 FOXJ2 FOXL3 FOXN3 FOXP4 FTO FYB2 G3BP2 GAA GADD45A GNB4 GPBP1L1 GPR155 GRAMD1C GSAP GTF2IRD2 HECW2 HEG1 HGD HIF1A HMHB1 HPCAL1 ICOS IFNGR2 IFT88 IKZF1 IMMP1L ITGB3BP KCTD9 KIAA0513 KLHDC4 LECT2 LGALS9 LIMCH1 LMO1 LMTK2 LPP LRRC8D LY6G5B MAML1 MAML2 MANBAL MAPK6 MASP1 MCTP2 MEFV MERTK MET MOB2 MORN4 MPPE1 MTERF4 MYL12B MYL2 MYO1E NAA40 NDST1 NEDD9 NEK11 NPC1 NPFFR1 NPHP4 NR1H4 NR3C1 NSG2 NT5C3B NUCB1 NUDCD2 P2RX4 P3H2 P4HA2 PDPR PEX5 PHACTR4 PICALM PIP4K2A PISD PITPNM2 PITRM1 PLLP POLH POP1 PPFIBP1 PPP2R3A PRKCA PRPSAP2 PTGR2 PTGS2 PVR PXDC1 PYCARD RAB11FIP5 RECQL5 RFC1 RNF139 RNF157 RRM2B RWDD2B SACK1F SAXO6 SEC16B SEC24A SELENON SERPINF2 SFRP4 SH3RF3 SH3YL1 SIK2 SLC12A7 SLC22A1 SLC27A2 SLC2A2 SLC2A7 SLC30A5 SLC3A1 SLC43A2 SLC5A9 SLC6A3 SLC7A7 SLPI SNRNP27 SORCS2 SRBD1 SRI SRP19 SRSF1 STEAP2 STEAP3 STK24 SULF2 SYT17 TBXAS1 TCERG1 TCP11L1 TERT THBS1 THY1 TMEFF1 TMEM140 TMEM170B TMEM176A TMEM204 TMEM216 TMEM51 TMEM80 TMEM95 TNFSF11 TNFSF14 TNIP1 TNPO3 TOLLIP TP53BP1 TPCN2 TRERF1 TRIB1 TTC9C TTYH3 TUT4 TYW5 UGT1A6 UNCX USP44 USP49 VDAC1 VMO1 WASL WDR25 WDR43 WFIKKN1 XYLT1 YTHDC2 ZCCHC8 ZFP42 ZNF177 ZNF23 ZNF300 ZNF366 ZNF580 ZNF775 ZNG1A ZSWIM6

Column: 13148_2023_1471_MOESM1_ESM.xlsx-S9_236_GeneHancer-Unnamed_38
Genes (175): ABCA8 ABHD12 ABLIM3 ACADL ACVR1 ADCY9 AK4 AKAP1 AMH ANXA3 ARL4C ARMS2 ATP11A BOD1 BTBD16 C12orf75 C21orf140 CCL15 CCNT1 CD38 CDH2 CDKN1A CEMIP CEP57 CFAP90 CHCHD2 CIT CLDN16 CNTNAP2 CPNE1 CREM CRIM1 CRYM CYP1B1 DCUN1D4 DNAJC21 DSE EGFR EIF2B1 EIF3G EIF4G3 ELAVL1 EMC2 EPAS1 EPB41L3 ERGIC1 ERH EVL EXT2 FABP1 FAM184A FAM185A FBXL12 FFAR2 FGD4 FGGY FILIP1L FMO2 FN3KRP FNDC3B FOSL2 FOXL3 FOXN3 FOXP4 FTO FYB2 GAA GNB4 GPBP1L1 GRAMD1C GSAP HECW2 HEG1 HGD HPCAL1 ICOS IFNGR2 IKZF1 IMMP1L ITGB3BP KCTD9 KIAA0513 LIMCH1 LMO1 LMTK2 LRRC8D LY6G5B MAML2 MANBAL MASP1 MCTP2 MEFV MERTK MET MYO1E NAA40 NEDD9 NEK11 NPFFR1 NPHP4 NR1H4 NSG2 NUCB1 P2RX4 P3H2 P4HA2 PDPR PEX5 PHACTR4 PIP4K2A PITPNM2 POP1 PPFIBP1 PPP2R3A PRKCA PRPSAP2 PTGR2 RAB11FIP5 RECQL5 RFC1 RNF157 RRM2B SACK1F SEC16B SH3YL1 SIK2 SLC12A7 SLC22A1 SLC27A2 SLC2A2 SLC3A1 SLC43A2 SLC6A3 SLPI SNRNP27 SORCS2 SRBD1 SRI SRSF1 STEAP3 STK24 TBXAS1 TCP11L1 TERT THY1 TMEFF1 TMEM140 TMEM176A TMEM51 TMEM80 TMEM95 TNFSF14 TNPO3 TOLLIP TPCN2 TRERF1 TRIB1 TTYH3 TUT4 TYW5 USP44 USP49 VDAC1 VMO1 WDR25 WFIKKN1 XYLT1 YTHDC2 ZCCHC8 ZFP42 ZNF23 ZNF300 ZNF366 ZNF580 ZNG1A

Column: 13148_2023_1471_MOESM1_ESM.xlsx-S9_236_GeneHancer-Unnamed_39
Genes (119): ABCA9 ACTN1 AFAP1L1 AGAP1 AGXT2 AMZ1 ANAPC5 ANKS4B ANXA4 ANXA6 APOH APPL2 ARL6IP4 ARNT2 ATP6V0A2 BRI3 BRSK2 C2orf69 CACNA1I CALHM6 CAMKK2 CCDC82 CCND3 CD28 CDCA2 CDHR5 CHD5 CHST4 CLSTN3 COIL CREB5 CREBBP CUL2 CUX1 CYREN DDAH1 DDX23 DUSP1 EXOC7 FBXL12 FBXL5 FEZ2 FHIP1A FMO4 FN3K G6PC1 GJC1 GORAB GPR108 HDAC4 HINFP HIPK2 IKZF5 ITGB4 ITGB6 KCTD11 KDM7A KDM8 LIN52 LRRC66 LSM2 MAFK MAGOH MARK2 MCC MDFI MFN1 MMP25 MSANTD3 MTMR2 MTRR NCOA5 NSG2 OSR2 PGM1 PHF20 PLXND1 PPM1D PPP2R1B PREPL PTPN12 PWP2 QTRT2 RAB40C RAB44 RBKS RBM12 RNF167 RSPO2 SCARF1 SF3A2 SF3B3 SLC2A1 SMCO2 SPR SRC STRA8 SUMF2 TACC2 TBC1D23 TERT THNSL2 TIMD4 TMEM176B TMEM50B TMEM87B TOE1 TRPM8 TULP2 TYSND1 UBE2H UNC5CL WARS1 ZDHHC7 ZNF146 ZNF326 ZNF557 ZNF79 ZNF862

Column: 13148_2023_1471_MOESM1_ESM.xlsx-S9_236_GeneHancer-Unnamed_45
Genes (26): BABAM2 CACNB3 CAMSAP3 CNN1 DDX39B DNAJC28 ENTPD5 EXOSC6 IGSF3 KRI1 MAPK14 MSRB2 MYO15B NEURL4 RBP5 SH3TC2 TBCD TLDC2 TMEM120B TRAPPC3L UBTD2 YY1 ZNF200 ZNF792 ZSWIM5 ZYG11A

Column: 13148_2023_1471_MOESM1_ESM.xlsx-S9_236_GeneHancer-Unnamed_46
Genes (19): BBOF1 CERS5 COMMD3 EIF5A GATD1 GCKR GFAP HCST IL10RB MORN3 NKX2-5 NOB1 PEAK3 QTGAL RPL10A SAMHD1 SLC6A3 THOC6 TIMM29

Column: 13148_2023_1471_MOESM1_ESM.xlsx-S9_236_GeneHancer-Unnamed_47
Genes (17): CEND1 CHRNB1 CTNNBL1 GART LY6G5C NARF NQO1 OR2C1 ORAI1 PRKCSH PRPH RPL26L1 TMEM69 TMEM94 TSPYL1 WDR62 ZNF555

Column: 13148_2023_1471_MOESM1_ESM.xlsx-S9_236_GeneHancer-Unnamed_48
Genes (14): AP3D1 C1QL1 CALHM5 CYBC1 FAAH GRAMD1A IFNAR1 IRX4 PDE4A PRPF40B PRRT1 SLC25A22 TEN1 TIGD7

Column: 13148_2023_1471_MOESM1_ESM.xlsx-S9_236_GeneHancer-Unnamed_49
Genes (12): CCDC163 CLDN7 EIF3G FFAR3 METRNL MRPS7 NIP7 PIDD1 PRSS33 SLC44A2 SON ZUP1

Column: 13148_2023_1471_MOESM1_ESM.xlsx-S9_236_GeneHancer-Unnamed_50
Genes (12): ARF3 ERLN HEXD LRRC41 MEIOC NAA60 OLIG1 RPLP2 SMARCA4 SWSAP1 USF2 YBX2

Column: 13148_2023_1471_MOESM1_ESM.xlsx-S9_236_GeneHancer-Unnamed_51
Genes (10): CARM1 FAM186B FXYD5 OLIG2 PPT2 PTDSS2 SLC2A4 TMEM101 WBP2 WWP2

Column: 13148_2023_1471_MOESM1_ESM.xlsx-S9_236_GeneHancer-Unnamed_52
Genes (9): C2 CCDC43 CHID1 CLEC18A GGA3 IGFLR1 KRI1 SMARCA4 TNFSF12-TNFSF13

Column: 13148_2023_1471_MOESM1_ESM.xlsx-S9_236_GeneHancer-Unnamed_54
Genes (7): CFB FAM187A ICAM3 MIF4GD NLRP6 WRAP53 ZNF823

Column: 13148_2023_1471_MOESM1_ESM.xlsx-S9_236_GeneHancer-Unnamed_55
Genes (5): DNM2 EFNB3 GPANK1 S1PR2 TUBA1C

Column: 13148_2023_1471_MOESM1_ESM.xlsx-S9_236_GeneHancer-Unnamed_56
Genes (5): ELOF1 S1PR5 SLC16A11 SRI TCF19

Column: 13148_2023_1471_MOESM1_ESM.xlsx-S9_236_GeneHancer-Unnamed_57
Genes (5): CDKN2D ICAM3 TNK1 TUBA1B VWA7

Column: 13148_2023_1471_MOESM1_ESM.xlsx-S9_236_GeneHancer-Unnamed_115
Genes (193): ABCA8 ABHD12 ABLIM3 ACADL ACTN1 ACVR1 ADCY9 AGAP1 AGPAT3 AGPS AGXT2 AK4 AKAP1 ANKS4B ANXA3 ANXA4 ANXA6 ARL4C ARNT2 ATP11A ATP2C1 BABAM2 BTBD16 C3 C5orf15 CAMKK2 CARD14 CCL15 CD302 CD38 CDCA2 CDH2 CFAP90 CHST4 CIT CLDN1 CLPTM1L CNTNAP2 COL18A1 CPEB4 CREB5 CRIM1 CRYM CUEDC1 CUL2 CUX1 CXADR CYREN DCUN1D4 DDAH1 DEAF1 DNM2 DSE EGFR EIF4G3 ELP4 EMC2 ENTPD5 EPB41L3 EPN1 ERGIC1 EVL EXT2 FABP1 FAM110C FAM184A FAM20C FFAR2 FGD4 FHIP1A FILIP1L FMO1 FNDC3B FOXN3 FOXP4 FTO FYB2 G6PC1 GJC1 GLTPD2 GNB4 GRAMD1C GSAP HAVCR1 HDAC4 HECW2 HEG1 HGD HIPK2 HPCAL1 HTRA1 ICOS IFNGR2 IKZF1 INSR IQCE IRX4 KDM7A KDM8 KRABD3 LIMCH1 LMO1 LMTK2 LPCAT1 LRRC41 LRRC8D MACROH2A2 MAML2 MANBAL MARK2 MASP1 MCC MCTP2 MEFV MERTK MET MSANTD3 MTMR2 MYO1E NCOR2 NEDD9 NPHP4 NR1H4 NSMCE2 NUCB1 OSR2 P3H2 P4HA2 PEX5 PHACTR4 PHF20 PI3 PIP4K2A PITPNM2 PPFIBP1 PPP2R3A PRKCA PRKCE PSMG3 PSPH RAB11FIP5 RAB40C RAB5IF RBP5 RFC1 RNF157 RRM2B RUNX1 SACK1F SAP30BP SATB2 SEC16B SF3A2 SIK2 SLC12A7 SLC22A1 SLC27A2 SLC2A2 SLC3A1 SLC43A2 SLC44A4 SLC5A10 SORCS2 SRBD1 SRI SRPK1 STEAP3 STK24 TBCD TBX2 TCP11L1 THY1 TMCC1 TMEM120B TMEM176B TMEM51 TNK1 TOLLIP TPCN2 TRERF1 TUBA1C UBE2H UNC5CL USP44 WDR25 WDR91 WWP2 XYLT1 ZBTB34 ZDHHC7 ZFP42 ZNF366 ZYG11A

Column: 13148_2023_1471_MOESM1_ESM.xlsx-S10_49-236GeneHancer_Surv_kirc-Unnamed_6
Genes (26): AGXT2 ANKS4B ANXA4 C3 CLPTM1L COL18A1 CRIM1 DEAF1 FABP1 G6PC1 IRX4 KRABD3 MAML2 MEFV MYO1E NPHP4 PSPH RAB40C RUNX1 SEC16B SF3A2 SLC12A7 SLC44A4 SRPK1 TMEM120B TOLLIP

Column: 13148_2023_1471_MOESM1_ESM.xlsx-S10_49-236GeneHancer_Surv_kirc-Unnamed_14
Genes (42): AGXT2 ANKS4B ANXA4 ARL4C C3 CLPTM1L COL18A1 CRIM1 DEAF1 EPN1 EXT2 FABP1 FNDC3B FOXN3 G6PC1 HAVCR1 HIPK2 HPCAL1 IRX4 KRABD3 LRRC8D MAML2 MCC MEFV MYO1E NCOR2 NPHP4 PSMG3 PSPH RAB40C RUNX1 SEC16B SF3A2 SLC12A7 SLC27A2 SLC44A4 SRPK1 STK24 TCP11L1 TMEM120B TOLLIP USP44
